Paper: PMC7227050
Gene lists read by software from the paper's tables and supplementary files (Rummagene). Names were converted to human gene symbols, whatever the organism studied; row order is not kept.

Column: ao0c00647.nxml--targets_for_4_week_administration
Caption: HPD, AOX1, HADHA, AMACR, EHHADH, ECHS1, DDC, and SLC27A2 with full names, shown in **Table 2**  Full Names of the Potential Protein Targetsaname abbreviationTYRTHBAATPAHMPOMIFHSD17B4HPDAOX1HADHAAMACREHHADHECHS1DDCSLC27A2
Genes (18): ACAA1 ACOX2 AMACR AOX1 EHHADH FARSB GOT1 HADH HADHA HADHB HPD HSD17B10 HSD17B4 MIF MPO PAH SLC27A2 SLC27A5

Column: ao0c00647.nxml--Unnamed_2
Genes (15): AMACR AOX1 BAAT DDC ECHS1 EHHADH HADHA HPD HSD17B4 MIF MPO PAH SLC27A2 TH TYR
